Source: Rummagene, which extracts columns of genes from supplementary tables. Genes are given as human symbols even where the study used another organism, and not in the table's order.

Genes (11): TNFRSF4, IL2, PTPRC, CD40LG, SELL, CTLA4, CD8A, CD4, CD44, TNF, ICOS
Column: 41467_2025_67588_MOESM1_ESM.pdf-0-Antigen

Paper: PMC12827954
